Paper: PMC12904362
Source: Rummagene, which extracts columns of genes from supplementary tables. Genes are given as human symbols even where the study used another organism, and not in the table's order.

Column: v1.xml-Table_3-Lineage_Target
Genes (10): CD19, CD33, CD5, CD7, FOLH1, GPC3, GPRC5D, IL3RA, PSCA, TNFRSF17
